Source: Rummagene, which extracts columns of genes from supplementary tables. Genes are given as human symbols even where the study used another organism, and not in the table's order.

Genes (419): ABCG5, ABITRAM, ABRAXAS1, ABT1, ACOD1, ACTN2, AHSG, AKT2, AMT, ANK2, ANXA1, ANXA7, AP1AR, APOH, APP, ARHGAP28, ARHGAP35, ARHGEF18, ARHGEF6, ARL13B, ARPC5L, ATG14, ATP1A2, ATP1B2, ATP2A2, ATP2B2, ATP2B4, ATP5PF, AURKB, AVPR2, BAX, BBS12, BCAS3, BCCIP, BCL10, BCL2L1, BCL6, BEST1, BGLAP, BHLHE40, BMAL1, BMP5, BMPR1A, BNC2, BPNT2, C1QL2, C8A, CALCB, CALM1, CAMK1D, CARTPT, CAV1, CCDC88A, CCL11, CCL2, CCL28, CD19, CD1D, CD27, CDADC1, CDC25B, CDC42, CDK5RAP1, CEP152, CFP, CLIP3, CNNM4, COG7, CORO1B, CRTC2, CTDP1, CWC22, CXCL3, CYB5R4, DAZ2, DCLK1, DDA1, DDIT4, DDX4, DERL1, DHFR, DLG3, DLG5, DMD, DMTN, DOCK9, DPEP1, DUOXA2, DVL2, DYNLT2B, DYRK2, EDN1, EEF1A2, EEF1D, EEF2K, EIF1AX, ELOC, ELOVL2, ENPP4, EPHB2, EPHB3, EPRS1, ERBB4, ERRFI1, ETS1, ETV1, ETV3, EVA1A, EVL, EYA2, FASLG, FBXO2, FBXO38, FBXW7, FFAR3, FGF2, FGG, FHOD3, FIS1, FLCN, FLT3LG, FOSB, FOXB1, FOXD1, FOXJ1, FOXK1, FOXO1, FUZ, FZD9, G6PC2, GAA, GABRA5, GADD45A, GAS2, GATA2, GCGR, GCNT2, GDF2, GJA1, GLB1, GNAT2, GNG3, GPLD1, GPM6B, GPRASP3, GPRC5B, GRIN1, GRM4, GRM5, GUCA1C, H1-1, HAUS4, HAUS6, HAVCR2, HCLS1, HECW2, HES1, HEY2, HIBCH, HMGB2, HNF4A, HOXA5, HSP90AB1, HTT, IDO1, IGHMBP2, IKBKB, IL11, IL13, IL15, IL1RN, IL4R, INHA, INS, IREB2, IRF1, ISG15, IST1, ITFG2, ITGA2, ITGAV, JPH1, JUNB, KARS1, KAT6A, KCNA5, KCNB1, KCNE2, KCTD21, KDR, KL, KLHL22, KMT5A, KRT1, KRT2, KRTAP4-11, KRTAP9-8, LAMC1, LCE3C, LDB1, LDLR, LGALS9, LIF, LMOD3, LRP1, LYN, MAGOH, MAGOHB, MAPKAPK2, MARCKS, MASTL, MAVS, MCM3AP, MCPH1, MCTS1, MDM2, MEAF6, MEOX2, MKKS, MPO, MRPS28, MSH2, MSH6, MSTN, MT3, MTHFR, MTM1, MUC5AC, MYO15A, MYO5A, MYOF, NAPB, NCAM1, NCKAP1L, NCOA1, NDFIP1, NDFIP2, NDP, NEFH, NEUROD1, NLGN4Y, NLRP7, NOD2, NOL12, NOTCH2NLA, NR1H4, NSL1, NTF3, OGT, OR10G7, OR11L1, OR5A1, OR9Q2, OTUB1, OTUD3, OXCT1, P2RY6, PAX7, PC, PCTP, PDCD5, PDHA1, PDPK1, PELI1, PFKP, PGAP2, PGLYRP1, PHF21A, PIK3C2A, PIK3C3, PIK3CB, PIK3R4, PKD2, PLA2G1B, PLA2G7, PLCB2, PLCG1, PNN, PNP, POLB, POU3F3, POU4F2, PPARG, PPP1R15A, PPP3R1, PRDM9, PRDX1, PRDX5, PRKAA1, PRKN, PRODH, PRSS12, PRSS8, PSMB10, PSMC4, PSMD2, PSTK, PTBP2, PTEN, PTGER3, PTK2B, PTK6, PTN, PTPN6, PYCARD, PYGO2, RAB34, RAB6A, RAD21L1, RAP2B, RAPGEF1, RARG, RASA3, RASIP1, RELB, RELN, RGCC, RGS10, RILP, RIPK2, RNF112, RNF125, RNF167, ROR2, RPS27A, RPS28, RPS6KA1, RPS6KA5, RPUSD3, RSPH4A, SBNO2, SCP2, SDC4, SDE2, SDHAF2, SEL1L, SELENOK, SERPINI1, SFTPA1, SH3BP1, SIX3, SKIC8, SLC16A13, SLC16A7, SLC18A2, SLC25A23, SLC29A1, SLC39A12, SNW1, SNX12, SORL1, SOX7, SOX9, SP100, SPAG8, SPAG9, SPATA31D1, SPDEF, SPHK1, SSH2, STMN1, SUMO1, SVIP, TAC1, TACSTD2, TAF1, TAGLN, TARBP2, TBC1D10C, TBC1D3, TBX2, TBX20, TCF7L2, TFIP11, TFPI2, TGFB2, TIMELESS, TLR2, TLX3, TM9SF4, TMEM150B, TMSB4X, TNFAIP3, TNFRSF11A, TNFRSF1A, TNFRSF4, TNRC6B, TNRC6C, TOMM22, TRIAP1, TRIB2, TRIM67, TSC1, TSC22D3, TSHR, TSPOAP1, TSSK2, TXN, U2AF1, UBASH3B, UBE2K, UGT1A1, ULBP1, ULK2, UPB1, USP33, USP6NL, VAV1, VCAM1, VIPAS39, VPS4B, WBP2, WNT1, WNT2B, XPO4, YBX3, YES1, ZBTB7C, ZC3H12D
Column: bt-30-1-98-supple2.xlsx-GO_BP-Unnamed_316

Genes (417): ABCA2, ABCG8, ACOD1, ACTG1, ACTG2, AGRN, AHI1, ALAD, ALKBH1, ANG, ANXA1, ANXA5, APOBEC3G, AQP11, ARF1, ARHGAP35, ARHGEF10, ARHGEF2, ARHGEF7, ATF4, ATOH1, ATP10A, ATP1A3, ATP2B3, ATP5PF, ATP6V1A, AUH, AUP1, BACE2, BEND6, BMI1, BMP7, BRSK1, BTBD18, BTG2, C3, C8B, CAB39, CACNG8, CALCR, CALR, CAMSAP3, CARF, CARMIL1, CASP2, CAV2, CBLC, CCL21, CCL3, CD177, CD180, CD28, CD3E, CD74, CDC25C, CDK1, CEACAM1, CEP72, CER1, CHMP5, CLDN1, CLEC12B, CLK1, CLSTN2, CLTRN, COA3, CUL9, CXCL1, CXCL10, CXCL9, DCDC2, DDB1, DDIT3, DDX1, DDX56, DEFB104B, DEFB114, DGKZ, DKK1, DLG4, DNAAF3, DNM1, DPH3, DPYD, DSEL, DUSP1, DVL3, DYNC2I1, DYNLRB2, ECSCR, EDN3, EFNA1, EIF2S1, ELK1, ELMOD2, ELOB, EMX1, EPAS1, EPHA4, EPO, EPPK1, EREG, ERN1, ETV2, ETV5, EXT1, EYA3, FADD, FAM3A, FASLG, FBN1, FBXL6, FBXO45, FEZF1, FGF18, FGF4, FKBP1B, FN1, FOXA3, FOXE3, GABRA6, GABRB1, GALR2, GATA1, GATA3, GBE1, GCH1, GDF9, GDNF, GHRL, GJA4, GLTP, GLUL, GM2A, GNB1, GNG2, GNG5, GPR4, GRB7, GREM1, GSTP1, H2AZ1, H3-5, HCN3, HCRT, HDAC2, HECA, HEMK2, HHEX, HLCS, HMBOX1, HMHB1, HOXA7, HSF1, HTR2A, IK, IL12A, IL16, IL17A, IL1B, IL36RN, IL6, INHBA, INPP5F, IRF2, IRF3, ITGAV, ITGAX, ITGB1, ITGB1BP1, JADE1, JPH3, JUND, JUP, KCNA6, KIF24, KIT, KLF4, KLF5, KLHL10, KLK5, KLRK1, KREMEN1, KRT3, KRTAP17-1, L3MBTL1, LAMTOR2, LCA5, LCP1, LEF1, LEP, LIAT1, LITAF, LOX, LPAR3, LRP11, LRP12, LRRC49, LSM4, LTA, LYN, LYZ, MACF1, MAEL, MAP3K14, MAP4K2, MAP6D1, MED1, MED28, MEF2C, MID1IP1, MKKS, MLKL, MMP27, MRPL33, MSH4, MUC1, MUC6, MUSK, MVD, MYLIP, MYO10, MYO18A, MYT1L, NCKAP1L, NDEL1, NDFIP1, NEFL, NEMF, NEUROG1, NKAPL, NKD1, NLRP1, NLRX1, NMB, NMUR2, NOG, NPHP3, NPLOC4, NPY2R, NR1H4, NRBP2, NSDHL, NSF, NTF4, NTNG1, NUP62, NUPR2, NVL, ODAM, OPHN1, OPN1MW, OR1S2, OR2L8, OR4D6, OR4F3, OR8B3, OXCT2, OXT, PALLD, PAM, PAN3, PAX5, PAXIP1, PDCL3, PDHA2, PDIA3, PEX14, PEX19, PFKL, PGAM5, PHB1, PIK3C2B, PIK3CA, PIK3CG, PIN1, PKDCC, PKP2, PLA2G2A, PLCB1, PLCB3, PLCG2, PLXNA3, PLXNB2, POLN, POLR2A, POTEJ, POU5F1, PPEF2, PRCP, PRDM1, PRKACA, PRKCZ, PROX1, PRX, PSAP, PSEN1, PSMC1, PSMC5, PSMD3, PTAFR, PTEN, PTGIS, PTPN11, PTPN2, PTPN7, PTTG1, PUDP, PWP2, PXK, RAB6C, RAB7A, RALGPS2, RAN, RASA1, RB1, RBFOX2, RBM23, RBPJ, RCN3, REC8, REPS1, RGR, RGS12, RHBDD1, RIMS2, RND2, RPS28, RPS29, RPS6KA3, RPTOR, RTN4, RUBCN, RUFY4, S1PR2, SART1, SCIN, SEMA6A, SENP6, SETD2, SFRP1, SGPL1, SHH, SHROOM2, SIAH3, SIN3A, SKI, SLC18A3, SLC35B4, SLC39A11, SLC52A2, SMAD3, SMO, SMPDL3B, SNAI2, SOX15, SOX8, SOX9, SPAG8, SPATA6, SRC, SRGAP2, SRGAP2C, STMN1, STX7, TAF12, TBC1D10C, TBC1D3H, TBX18, TBX21, TBX5, TCAP, TCIM, TCP11, TEK, TFR2, THUMPD2, TIGAR, TIPIN, TLR3, TLX2, TLX3, TM4SF20, TMEM70, TMF1, TNFRSF12A, TP53, TPST2, TRARG1, TRIM5, TRIP13, TRPA1, TSPOAP1, TTN, TYROBP, UBE2I, UBQLN2, UCP2, UGT1A3, USB1, VASP, VCAM1, VEGFA, WFS1, WNT4, WNT5A, WNT9A, WWC1, XPR1, ZBTB1, ZBTB7B, ZBTB7C, ZC3H12A, ZDHHC7, ZEB2, ZMIZ1, ZNF580
Column: bt-30-1-98-supple2.xlsx-GO_BP-Unnamed_317

Genes (414): AACS, ABHD6, ABL1, ACER2, ACHE, ACKR3, ACSM5, ACTN3, ADGRL1, ADNP, AGER, AGO3, AIMP1, AKR1C3, AKT1, ALB, ALCAM, AMBP, AMBRA1, AMIGO1, ANGPT1, ANKRD11, ANXA2, AQP1, ARHGAP17, ARHGAP28, ARHGAP4, ARHGAP6, ARHGEF12, ARL2BP, ATAT1, ATCAY, ATF1, ATG13, ATG14, ATP12A, ATP1A2, ATP1B3, ATP6V1B1, ATP8A2, BAG6, BCR, BIRC2, BLM, BMP2, BMPR1A, C1QA, C2CD4B, C2CD5, C8G, CAAP1, CAB39, CABYR, CACNG7, CAMK2B, CAPG, CARMIL1, CASP3, CAV3, CCL21, CCL24, CD4, CD81, CHMP2B, CHMP4A, CHMP4C, CLDN1, CLEC9A, CLK2, CLRN1, CNOT1, CNTLN, COBL, COG8, CRLF1, CSRP3, CTTN, CUL1, CXCL10, CXCL12, CYBRD1, CYP26B1, DACT1, DAZ4, DDX39B, DDX3X, DENND4C, DGKE, DIABLO, DMD, DNAJA3, DNAJB13, DNAJC10, DPYS, DPYSL5, DUSP22, DUSP6, DYNLRB1, DYNLT1, DYRK1A, EEF1E1, EFNA1, EGF, EIF2B1, EIF4G1, ELK1, ELK3, ELMO3, EN1, EPB42, EPC1, EPHA8, EPPK1, ERBB2, ERBB3, ERC2, ESRP1, ETV5, EYA1, EZH2, F2R, FBXL22, FBXL5, FBXW11, FBXW9, FCER1A, FERD3L, FGF7, FLNA, FLRT3, FOXC1, FOXI1, FTMT, GABRB1, GABRB2, GATA2, GATA6, GCDH, GCK, GDAP1, GDF1, GDNF, GEM, GJA5, GMDS, GNG3, GNGT1, GOT1, GPR4, GPX4, GRAP2, GRN, GSK3A, GSK3B, GSR, GTSE1, GZMM, HAP1, HCK, HDAC4, HES3, HEXB, HFE, HGF, HK1, HMGB2, HMHB1, HOXA1, HOXA9, HPGDS, HSF4, HTR2B, HTT, IKBKB, IL12B, IL18, IL2, IL6, IL6R, IL7, INHBB, INO80, INS, IQGAP1, IRF3, IRF4, ITCH, ITGB2, ITPKA, ITPR1, JPH1, KCNA1, KCNJ2, KDM4D, KDR, KLF15, KLHL10, KLK3, KMO, KMT2D, KRT4, LARGE1, LEF1, LEMD2, LIMK2, LMAN1, LOC102724971, LOXL1, LRRC4, LTF, LY75, MAP3K7, MARK2, MAST3, METTL14, MGST2, MIB1, MICALL1, MKNK2, MOB2, MORC2, MSTN, MSX1, MT3, MTPAP, MTRF1, MUC7, MVK, MYF6, MYLIP, NCK1, NDE1, NDUFS7, NEK3, NENF, NEO1, NGF, NLGN4Y, NOCT, NOG, NOX1, NTRK1, NTS, NUDT1, NUMA1, NUP62, OPRM1, OR1S1, OR2AK2, OR4D11, OR4E2, OR8A1, OR8B3, OXTR, P2RX6, P2RX7, PAFAH1B1, PAQR8, PATZ1, PAX6, PDGFA, PDHB, PDZK1, PEX2, PFKL, PGAM1, PIK3C2G, PIK3CB, PIK3R2, PINK1, PINX1, PIP5K1A, PKD1, PLA2G5, PLA2R1, PLAG1, PLCB4, PLCZ1, PLD2, PLN, POLR2B, POU4F2, PPARD, PPP4R1, PRKAG2, PRKDC, PRKN, PSMC2, PSMC6, PSMD4, PTAFR, PTBP1, PTEN, PTGER3, PTGS2, PTPN1, PTPN3, PTPN6, PTPN9, RAB11B, RAB11FIP3, RAB27A, RAB3A, RAB8A, RALGPS1, RAN, RARS1, RASA2, RAX, RBKS, RGCC, RGS16, RHBDF1, RHO, RHOA, RHOD, RHOJ, RNASEL, RNF180, RNF34, RPS29, RRN3, S100A8, S1PR2, SBNO2, SCP2, SELENOK, SENP6, SERINC5, SERPINE1, SETD6, SFRP2, SH3GLB1, SKI, SLA2, SLC22A2, SLC22A5, SLC35F6, SLC38A5, SLC39A10, SLC7A14, SLC8B1, SMAD4, SMOC2, SMURF1, SNAI1, SNAP29, SNX31, SNX33, SOX8, SP3, SPCS1, SPIRE1, SPNS3, SREBF1, SSH3, STMN3, STN1, STX7, SYCE3, TAOK1, TAOK2, TBX1, TBX3, TFAP2A, TGFB1, TLR4, TMBIM6, TMEFF2, TMEM106B, TMEM38B, TNFRSF10B, TNIK, TP53BP2, TP63, TPST1, TRIM21, TRIM37, TRIP12, TRPM4, TSG101, TSPAN12, TUBB8, TUT7, TWIST1, UBE2L3, UBE2NL, UBQLN2, UCK1, UCN2, UMPS, UNG, USF1, USP17L1, USP17L2, USP4, USP47, USP8, VAV1, VEGFA, VIL1, VPS35, VTN, WFDC13, WHRN, WNT1, WNT7A, WNT9B, WWOX, YTHDC1, YWHAE, ZNF568, ZNRF3, ZPR1
Column: bt-30-1-98-supple2.xlsx-GO_BP-Unnamed_318

Genes (404): AACS, ABCD2, ABCE1, ACBD5, ACE2, ACO1, ACTN2, ACVR2B, ADAM12, ADAM9, ADGRG5, ADIPOQ, AGTR2, AIF1, AIFM1, AIM2, AMH, ANG, ANGPT4, ANKRD1, ANKRD17, ANXA1, ANXA3, APOL1, AQP1, ARF4, ARFGAP2, ARHGAP17, ARHGAP32, ARHGDIA, ARHGEF15, ARIH1, ARL2, ATF6, ATP1A3, ATP5MGL, ATRX, BAD, BAK1, BCAS3, BCL6, BID, BIRC3, BIRC5, BRD7, C14orf39, C1QTNF12, C2CD2L, C9, CACNG6, CADPS2, CALM1, CALM2, CAPZA1, CBX8, CCL25, CCNL1, CD1D, CD3D, CD5, CD68, CD80, CENPV, CHRD, CLK3, CNOT10, COP1, CUBN, CUL4B, DBNL, DDB2, DDHD2, DDX11, DDX6, DGKD, DHX33, DICER1, DLG2, DMPK, DMTN, DNM2, DTL, DTYMK, EDEM2, EEF1D, EFNA3, EGFR, EID1, EIF2S2, EN2, ENDOG, EPHX1, ERBB3, ERBB4, ERCC6, ETV6, EZH2, F2, F2R, F2RL3, F3, FBXL4, FBXO38, FBXO5, FBXW7, FGF8, FLRT2, FNDC3A, FOXD1, FOXJ1, FOXL2, FOXO4, FPR1, GABRB2, GABRB3, GATA3, GBA1, GCGR, GCNT3, GDF2, GDF9, GGA3, GMPR, GOLGA8O, GOT1, GOT2, GPC2, GPR157, GPR17, GPX1, GRB2, GRB7, GRIN1, GRK1, GSK3A, GSK3B, GSN, GSTM2, GSTO1, H2AX, HECW2, HFE, HGF, HK2, HMGCS1, HMGN5, HOXA2, HOXB3, IDO1, IFI6, IGSF22, IHH, IL12RB1, IL13, IL2RB, IL36RN, IL4, IL6R, IL6ST, INF2, INPP5K, INS, IP6K2, IREB2, IRF3, IRF4, IRF7, IRGM, IST1, ITGB1BP1, ITPR2, ITPR3, JAK3, JPH2, KCNA7, KCNIP2, KCNJ11, KCNMB1, KIF7, KIF9, KISS1, KLF4, KLHL22, KLRK1, KMT5A, KREMEN1, KRT5, KSR1, L3MBTL1, LAMB1, LATS1, LAX1, LIG1, LOXL2, LOXL3, LPAR3, LRIG2, LRP1, LRRC8A, LRRN3, LRRTM1, LSM14A, LYN, LYZ, MAP10, MAP1A, MBD3, MCCC2, MCOLN1, MDFIC, MED1, MEN1, MGRN1, MICAL2, MINK1, MKS1, MOV10, MRPS18B, MS4A2, MT1A, MVD, MYB, MYCL, MYH6, MYO16, MYO5A, NADK, NANOS1, NASP, NBR1, NCK1, NCOA1, NDRG4, NEO1, NFIB, NIN, NLE1, NMB, NMUR2, NOLC1, NOP53, NOS1, NPHP3, NRG1, NTRK2, NTSR1, NUDT12, NUP214, NUP88, OR10Q1, OR2L3, OR4E1, OR6C1, OR8A1, ORM1, OXSM, PACSIN1, PAK1, PAOX, PARD6A, PAWR, PBX1, PDGFB, PDK1, PDP2, PEBP1, PEX26, PEX5, PFDN5, PFKM, PGAM2, PGAP2, PGM1, PHACTR4, PID1, PIEZO1, PIF1, PIK3C3, PIK3CA, PIK3CD, PIN1, PKD2, PLA2G2F, PLCD1, PLSCR1, PLXNA1, POLR2C, PPP1CB, PPP1R9A, PPP2CA, PPP2CB, PPP4R4, PRDX2, PRKACA, PRKACB, PRKCA, PRKD2, PSEN1, PSMC3, PSMD1, PSMD5, PSME3IP1, PTAFR, PTEN, PTGER4, PTGS2, PTH, PTPN11, PTPN2, PTPN6, PTPRC, PXYLP1, QTRT2, RAB11FIP2, RAB27B, RANBP3L, RAP1A, RASGRF1, RB1CC1, RBBP7, RELA, RGCC, RHOJ, RIMBP3, RNF128, RNF149, RPS19, RUNX2, S100A9, SACM1L, SEC24D, SEMA3G, SERPINF2, SET, SETD7, SF1, SF3A2, SGCE, SGK3, SH3GL1, SHISA2, SIAH3, SKP1, SLA2, SLC10A4, SLC22A6, SLC25A3, SLC45A3, SLC46A2, SLF2, SLITRK6, SMARCC1, SMO, SOS1, SOX8, SP100, SPDL1, SPG11, SREBF2, SRGAP2, SRSF4, SRSF6, SSH1, STC2, STK24, SYT13, TADA2B, TBC1D22A, TBL2, TBX6, TEK, TEKT1, TET3, TEX19, TFAP2D, TGFB1, TGFB2, TNF, TNFRSF10A, TP73, TXNRD1, UBE3A, UIMC1, USP33, VANGL2, VASP, VAV1, VCAM1, VEGFC, VIM, VPS37C, VSIR, WAS, WNT16, WNT5A, WNT7B, WT1, YWHAH, ZC3H12A, ZFP36L1, ZGPAT, ZMYND8, ZNF683, ZSWIM8
Column: bt-30-1-98-supple2.xlsx-GO_BP-Unnamed_319

Genes (395): ABCB1, ABCD1, ABR, ACD, ACLY, ACVR2B, ADGRE2, ADGRL3, ADIPOQ, AGER, AKAP6, AKT1, ALDOB, AMIGO1, ANAPC11, ANAPC2, ANGPT1, ANGPTL3, ANXA3, ANXA8L1, APBA1, APLNR, APOC1, ARHGDIB, ARHGEF10L, ASMT, ATP1A4, ATP2A1, ATP2B4, ATP6AP1, ATP6V1B2, BAD, BANK1, BAX, BCL2, BCL3, BIK, BLMH, BMP6, BRAF, C1QB, C1QC, C1QTNF12, CACNA1B, CACNA1C, CALM1, CALM2, CAPZA2, CARD18, CASP8, CAV1, CBLIF, CCAR2, CCDC47, CCNB1, CCNI2, CD2, CD3E, CD40, CD6, CD86, CD93, CDC25A, CDC50A, CDK1, CFAP100, CFB, CFLAR, CHMP6, CHRD, CLK4, CNOT1, COA3, COLEC12, CPEB3, CSRP3, CTC1, CUL4A, CXCL10, CXCL8, CXCR3, CYP4F2, DAPL1, DCTN5, DDAH1, DDIT4, DET1, DHFR, DHX9, DKK4, DNAAF5, DNAJB2, DNM1, DNM2, DPP6, DUOX2, DUT, E2F1, EED, EFNA1, EFNA5, EHD2, EHD3, EID1, EIF2S3, ELANE, ELK4, ENG, EPHA5, EPO, EREG, ESR1, ETFBKMT, F2, F2R, F2RL1, FABP1, FANCA, FBXL2, FCER1G, FGF9, FLAD1, FLCN, FLRT1, FNTA, FOXP3, FPR2, FXN, G6PC2, GABRB3, GBP1, GCK, GCNT3, GDF10, GDF5, GHSR, GIGYF2, GIP, GNAI3, GPAM, GPR18, GPR37L1, GRB10, GREM1, GRIN2A, GRIP1, GSK3B, GSN, GSTP1, GTF2I, GTSE1, HAS2, HAVCR2, HCRTR1, HDAC1, HDAC2, HES5, HFE, HIF1A, HMGB2, HMGCL, HOXA9, HOXB4, HTR1A, IFNG, IL13, IL1A, IL2RG, IL7, IL7R, INHA, IRF5, ISL1, ITGAM, ITGAV, ITPR3, JAK2, JUP, KCNA10, KCNK3, KDM1A, KIF2A, KIT, KLHL3, KRT6A, LACRT, LAG3, LAMTOR3, LGR5, LHX1, LHX9, LIG3, LPL, LRP1, LRP2, LRRC49, LRRC7, MAGEA3, MAP1B, MAP3K14, MAP3K20, MAPK12, METTL3, MFN2, MFSD8, MMP14, MRPL42, MSTN, MT1B, MTHFD1L, MYC, MYCBP, MYOCD, MYOD1, NAA50, NDEL1, NDFIP1, NDP, NEDD4, NFATC4, NFE2L2, NFKBID, NHERF1, NKX2-8, NME5, NOD2, NODAL, NOL9, NOTCH1, NOX1, NOX4, NR1H2, NR1H4, NR4A1, NRP1, NRXN1, NTSR1, NUP58, NUP98, NUSAP1, OPN5, OR2M2, OR4D1, OR5B17, OR6C1, OR6C75, ORM2, P4HA3, PACS1, PAGR1, PAX2, PCDH8, PCSK4, PCYOX1, PDGFRA, PDK2, PDPR, PDX1, PFN1, PGK1, PHLDB2, PIH1D2, PIK3CA, PIK3CB, PIK3CG, PINK1, PKD1, PLA2G1B, PLCL1, PLXNA2, POLR2D, PPARG, PPBP, PPP2R1A, PRELP, PRKACB, PRKACG, PRKCB, PRKCD, PROX2, PRPF31, PRXL2C, PSMB5, PSMC2, PSMC4, PSMD10, PSMD2, PSMD7, PTCH1, PTGS2, PTPRC, PTPRJ, PTPRN2, QPCT, RAB3GAP2, RAC2, RACGAP1, RASGRF2, RASIP1, RC3H2, RECK, RGCC, RGS2, RHOU, RIC8A, RIPK1, RIPK2, RIPOR2, RIPPLY3, RNASEL, RNF175, RNF34, RPS6KA3, RUBCN, S100A14, SCGB2A1, SCNM1, SDCBP, SDK1, SEC16A, SELENON, SEMA7A, SERPINA1, SETX, SFN, SFRP2, SGTA, SH3KBP1, SHH, SIRT2, SLC29A1, SLITRK3, SMO, SNAP25, SOD1, SOHLH1, SOX9, SPINT1, SPX, SRF, SRSF5, STMN1, STRADA, SYAP1, TAOK2, TBC1D4, TBX2, TCF3, TDP1, TENT4B, TFAP4, TGFB2, TGFB3, TMEM79, TMPRSS6, TNIK, TPD52L1, TRIB2, TRIM29, TRIP13, TRMT1L, TRPV1, TRPV4, TTBK1, TUG1, UBR2, UBXN4, UCN, USP33, USP46, USP47, VAMP3, VCAM1, VIL1, VIM, VPS18, VTN, WDR91, WIPF1, WIPI1, WNT11, WNT2B, WWTR1, XBP1, XCL1, XRN1, YTHDF2, ZBED3, ZBTB49, ZFHX3, ZFP36L2, ZFYVE1, ZFYVE19, ZFYVE28, ZNF451
Column: bt-30-1-98-supple2.xlsx-GO_BP-Unnamed_320

Genes (406): AACS, ABAT, ABCE1, ABO, ACKR3, ADAMTS12, ADCY4, ADGRF4, ADGRG1, ADTRP, AFAP1L2, AGO1, AGO2, AGXT, AKT1, AKT2, ALDH8A1, ALKBH4, ALOX15, AMIGO1, ANAPC1, ANGPT1, ANKRD1, ANXA2, AP3B1, APOBEC3B, APPL2, ARL6, ARMC8, ARV1, ATF1, ATG4B, ATG5, ATIC, ATP1B1, ATP2A2, ATP6V0C, AURKA, AVP, B3GNT7, BBS12, BLOC1S1, BMAL1, BMP4, BRAF, BRI3, C1QC, CACNA1C, CADM4, CALM2, CALM3, CALR, CAMK2B, CARD8, CASP9, CBARP, CBL, CBLIF, CCDC22, CCK, CCN3, CD14, CD209, CD38, CD3D, CD3G, CDC14C, CDC42EP4, CDH1, CDK1, CDK14, CDK5R1, CEMIP, CEP192, CER1, CHD5, CHORDC1, CKAP5, CLNS1A, CNFN, CNOT12, CNOT8, CTDSP1, CUL3, CUX2, CX3CL1, CYP4F11, DDIT3, DDIT4, DEF8, DLG5, DMAC2, DMTN, DNAAF3, DNAJA1, DOCK3, DRD1, DYNC1H1, E2F2, EEF2K, EGF, EHD2, EID1, EIF2AK4, EMILIN3, EML2, EMP2, ENO1, EP300, EPC1, EPRS1, ERO1A, ETS1, EVI5, EZR, F2R, F2RL1, F5, FANCC, FAR1, FBXO5, FBXO7, FBXW4, FCER2, FGF10, FGF23, FGFR1, FGFRL1, FHOD3, FLCN, FMR1, FOXA1, FOXA3, FOXC2, FOXF1, FZD1, FZD5, GABRD, GATA3, GATA4, GATC, GFRA1, GFRAL, GJA4, GLRX2, GOLGA8H, GPHRB, GPI, GPR143, GPR183, GPR20, GRB14, GRM5, GSN, GSPT1, GSS, HAS3, HAUS4, HAVCR2, HDAC1, HDAC2, HECW1, HGF, HIF1A, HLA-F, HNRNPU, HOXA10, HOXA3, HOXB7, HSPBP1, HTR1B, IDH1, IFT52, IGF1, IL10, IL1B, IL6ST, IL7R, ILK, INHBA, IRF2BP2, IRF3, IRF6, ITGA2, ITGAV, ITGB2, ITIH5, ITPR1, JAK2, KARS1, KCNA1, KCNB1, KCNK4, KCNMA1, KDM1A, KIF3C, KRAS, KRT6B, LAMP1, LHX1, LIG4, LIMK1, LIN28A, LIPG, LMOD2, LMOD3, LOC102724971, LPCAT1, LRP1, LRP2, LSM2, LYZ, MAGED1, MAP1S, MAP2, MAP4K4, MAPT, MBD3L4, MCAT, MCOLN1, MCTS1, METTL16, MIF4GD, MLKL, MMD2, MRPL13, MSTN, MT1E, MTUS1, MYOCD, MYOD1, MYOG, NAPB, NCAPH, NDUFAB1, NEFL, NEGR1, NEUROG1, NFIB, NFKB1, NLGN1, NLGN2, NPAS4, NPY, NR4A2, NRP2, NRXN2, NSD2, NTNG1, NUAK1, OLA1, OLR1, OR10J1, OR2A4, OR2T33, OR2W1, OR56B1, OR5B21, OR6C75, OR6C76, OSM, OXSR1, PAK1, PAX7, PAXBP1, PCGF2, PDGFA, PDGFB, PDGFRB, PDILT, PDK3, PDS5B, PGK2, PHPT1, PICALM, PIK3CB, PIK3CD, PIK3CG, PIK3R1, PINK1, PKD1, PKD2, PLCG1, PLEKHG6, PLK1, PLPP1, PLXNB1, POLDIP2, POLR2E, PPIL2, PRDX1, PRKACG, PRKAR1A, PRKCE, PRKCG, PRTN3, PSMC3, PSMC5, PSMD3, PSMD8, PTH1R, PTHLH, PTK2, PTK2B, PTPN1, PTPN12, PTX3, PURB, PYCR1, RAB11A, RAB18, RAC2, RAMAC, RAN, RB1, RCVRN, RECK, REG1A, RGMA, RGN, RGS4, RHOA, RHOQ, RIC8A, RIOK2, RNASEL, RNF180, RNF186, RNF31, ROPN1, RPS19, RRN3, SCAP, SCARF1, SCGB2A2, SCX, SELENOK, SELENON, SEMA4A, SERPINB3, SERPINB4, SERPINB6, SH3RF1, SIN3A, SKIC2, SLC19A3, SLC22A13, SLC25A12, SLC25A43, SMAP1, SMG8, SMPD3, SNAI1, SNAP91, SNCA, SNX14, SNX16, SOBP, SOCS1, SOD1, SOSTDC1, SOX8, SOX9, SP5, SPAG9, SPP1, SPRR1A, SRSF11, SRSF6, SSC5D, STARD8, STRIP2, STX1A, SWAP70, TAOK2, TBX5, TCF21, TCF7L2, TERT, TGFB3, TIMP1, TLR1, TLR9, TMEM161A, TMEM88, TNFRSF11A, TNFSF13, TPT1, TRAF6, TRIB3, TRPM4, TRPV4, UBXN1, UCP3, VAV2, VPS35, WDR13, WDR18, WNT1, WNT11, WNT3A, WNT5A, XRCC1, YES1, ZMYND10, ZP3
Column: bt-30-1-98-supple2.xlsx-GO_BP-Unnamed_321

Genes (396): ACACA, ACBD6, ACSL4, ACTC1, ADAM9, ADGRF5, ADGRG6, AEBP1, AGK, AKR1C3, ALDH1A2, ANAPC1, ANKRD49, ANKZF1, ANO5, APOE, APPL2, ARHGAP10, ARHGAP11A, ARRB1, ATG5, ATM, ATP13A2, ATP1B2, ATP6V0C, AVP, AVPR1A, B9D1, BAD, BBS7, BCL10, BCL11B, BCL2, BMP5, BRK1, BTBD10, BTK, C1QBP, CACNA1C, CACNA1D, CADPS2, CALB1, CALM3, CAPN2, CAPZB, CAV1, CAV2, CCN3, CD247, CD36, CD3E, CD40, CDC14B, CDC73, CEACAM1, CEP78, CEP85, CERS2, CHRNA10, CLIC4, CLSTN1, CNOT6L, COLEC11, CORO1C, CTTN, CUL2, CXCL17, CXCL8, CYP26B1, DAGLB, DECR1, DEFB103A, DKK1, DMTN, DNAJC2, DPP6, DPPA3, DRD1, DRD3, DYNC1I1, E2F3, ECT2, EGFR, ELANE, EP300, EPHA3, EPS8L1, ERAL1, ERRFI1, ESRRB, ETAA1, F11, F2, F3, F8, FADD, FANCD2, FAP, FASLG, FBXL7, FBXW8, FCGR1A, FGFR2, FIGNL2, FIS1, FKBP8, FMR1, FOXC2, FOXF1, FOXM1, FOXN1, FOXO4, FRMD5, FZD4, GABRE, GAPDH, GATA6, GCA, GDF15, GDF9, GFER, GFI1, GFRA2, GIP, GOLGA2, GPAM, GPER1, GPLD1, GPR27, GPX1, GSK3A, GSTA2, GUSB, H1-1, HAUS2, HAUS6, HAVCR2, HCFC1, HDAC2, HIF1A, HLA-A, HLA-G, HMGA2, HMGB2, HNF4A, HOXA11, HOXA4, HOXB8, HPCA, HSPA1A, HTR2A, HTRA2, IFI16, IL10, IL10RA, IL15, IL21, IL36RN, INHBB, INS, IRF7, IRS1, ISG15, IST1, ITGAM, ITK, ITPR1, ITPR2, KCNA1, KCNB1, KCNC1, KCNE2, KCNV1, KEL, KIF2B, KIF5A, KIRREL1, KLF15, KLF4, KLHL10, KMT2C, KRT7, LAMA1, LAMTOR2, LBP, LIME1, LIMK2, LIMS1, LRP5, LZTS2, MACF1, MAD2L1, MAP3K6, MAPK15, MAPRE3, MAPT, MBD3L3, MCL1, METTL8, MLXIPL, MMP25, MRPL13, MSH6, MT1F, MTLN, MYCBP2, NAA80, NAP1L1, NAP1L2, NBN, NFATC4, NFKB1, NFKBIZ, NGEF, NGF, NGFR, NKX3-1, NLGN1, NOG, NPS, NPY2R, NR2F6, NR6A1, NRCAM, NRG1, NRP1, NUDT11, NUPR2, ODF2, OPRL1, OR2M7, OR2V1, OR5A2, OR6C70, OR6C76, OR8G3, OTOF, OXCT1, PAK2, PARD6A, PATL2, PCSK9, PDGFB, PDGFRA, PDGFRB, PDK4, PDPK1, PGM1, PICALM, PIK3CD, PIK3R1, PIK3R2, PIWIL3, PKD2, PKM, PLCG2, PLOD3, PLPP3, PLXNB3, POU4F1, PPM1A, PPP1CC, PPP1R15A, PPP3CA, PREX1, PRKAR1A, PRKAR1B, PRKCD, PRKDC, PRKN, PRR9, PSMC4, PSMC6, PSMD4, PSMD9, PSME3IP1, PTBP2, PTGR1, PTH2R, PTK2, PTPN13, PTPN6, PTPRC, PTS, PYCARD, RAD17, RAN, RANGRF, RAP1A, RBP4, RDX, RETSAT, RGS2, RHAG, RHOC, RHOT1, RILPL1, RNF112, RP1, RP2, RPGRIP1L, RPL23, RPS27A, RSAD2, RTN4, RTP4, SBDS, SCARB1, SCGB1A1, SDC4, SEC16A, SELP, SERPINB4, SERPINE2, SESTD1, SETDB1, SETDB2, SF3A2, SFTPA1, SFXN1, SLC12A6, SLC1A3, SLC25A32, SLC40A1, SLIT2, SMAD1, SMO, SNCG, SNX9, SOCS6, SOD1, SOX18, SOX2, SOX6, SP100, SPRED2, SPRR1B, SRC, SRPX2, SS18L1, SSPN, STIM2, STK11, STMN1, STXBP1, SVIP, TAOK2, TAX1BP3, TDRD9, TET1, TFCP2L1, TGFB1, THAP5, THBS3, TIFAB, TIPE3, TIPRL, TLR10, TLR2, TMEM102, TMEM179B, TNFSF13, TNR, TRAF1, TREM2, TRIAP1, TRIM21, TRIP11, TRMT11, TSLP, TWF1, TXNDC5, TYMP, TYROBP, ULK4, UPF3B, URAD, USP49, VANGL2, VDR, WAS, WASF1, WDR45B, WDR77, WDR82, WFDC1, WNT5A, WNT7A, XBP1, YWHAE, ZAP70, ZBTB7C, ZCCHC4, ZNF106, ZNF292, ZNF318
Column: bt-30-1-98-supple2.xlsx-GO_BP-Unnamed_322

Genes (407): ABCD4, ACSL4, ACVR1, AGO1, AKAP4, AKT1S1, ALDH1A2, ALMS1, ALOX15, AMH, AMN, ANAPC2, ANAPC5, ANKRD27, ANKRD6, ANO1, ANXA2, AP1AR, APC, APCS, AQP1, ARHGAP26, ARHGAP8, ARHGEF11, ARRDC3, ASS1, ATG3, ATP1A1, ATP2A3, ATP6AP1, ATP6V1C1, AUTS2, AVPR1A, AZI2, B4GALT6, BAK1, BBS4, BCL2, BCR, BEND3, BID, BMAL1, BMP10, BMP6, BRD1, BTRC, C14orf39, CACNA1S, CACYBP, CALR, CAMK2D, CAPN3, CARD11, CASP8AP2, CAST, CAV1, CAV3, CBX8, CCL19, CCNB1, CCNJL, CCR10, CD19, CD34, CD3E, CD40, CD40LG, CD83, CDK5RAP3, CEP19, CFAP20, CFC1B, CFHR5, CHD7, CPEB1, CUL1, CUL3, CXCL12, CXCL17, DAZAP1, DFFB, DLL1, DLL4, DMAC2, DMAP1, DMTN, DNAJB9, DPP10, DRD2, DRD4, DYNC1I2, DYSF, ECH1, ECT2, EGR1, EHF, EIF4A1, ELAC2, ELF3, EMC10, EMX2, EN1, ENPP1, EPAS1, EPHA3, EPHA4, EPHX2, ERBB2, ERMN, ESRRG, F12, F13A1, F2R, FABP3, FAF2, FAM161A, FAM20A, FAM9A, FBXO25, FBXO7, FERD3L, FEZF1, FEZF2, FGD2, FGF13, FHL2, FNBP1L, FOXE1, FRK, FZD1, GABRG1, GDF10, GDF2, GFPT1, GH1, GJA5, GJB2, GM2A, GPC1, GPER1, GRHL3, GRM1, GSK3B, GSTP1, GTF2H5, GYG1, HAMP, HBA1, HCK, HECA, HGS, HHEX, HIF1A, HIP1, HIPK2, HLA-B, HLX, HMGB1, HMGCR, HNF4G, HOXA5, HPGD, HSPA1B, HTR2B, IBTK, IFITM1, IFT122, IGF1R, IKBKE, IL12A, IL18, IL18RAP, IL1RAP, IL6, INS, IRS1, IRS2, ISL1, ITGB2, ITIH1, ITPR2, ITPR3, JUN, KCNA5, KCNC2, KCNC4, KDM4C, KIDINS220, KIF5B, KIF9, KLF4, KRT8, KRTAP4-4, LACRT, LCK, LEF1, LGI1, LGR4, LHX2, LLGL1, LMX1A, LPAR1, LRP8, LTBP1, MACROH2A1, MAD2L1, MAX, MBL2, MCOLN3, MDM2, METTL25, MPC1, MRPL19, MT1G, MTOR, MUC20, MUC21, MYADM, MYOCD, NANOS3, NAP1L2, NBL1, NDE1, NDN, NECAB2, NEDD4L, NFE2L2, NGFR, NHERF1, NKX3-1, NKX6-1, NMB, NME1, NODAL, NPPA, NPTN, NR1H2, NR2F2, NR3C1, NR3C2, NRTN, NSUN2, NUDT15, NUP54, OPA1, OPN1SW, OPRD1, OR1A2, OR2G6, OR2T1, OR4N2, OR5A1, OR6C70, OXT, P2RX7, PABPC4, PABPN1, PACSIN1, PAK3, PAWR, PAXIP1, PBX1, PCK1, PCNA, PDE5A, PDGFRA, PECAM1, PEX16, PHKA1, PI4KA, PIK3CG, PIN1, PINK1, PITPNA, PKD2, PLAGL1, PLEK, PLXNB2, POLR2F, POM121, POM121L2, POU4F2, PPP2CB, PPP2R2A, PPP2R3C, PRDX2, PRDX6, PRKAR1B, PRKAR2A, PRKCE, PRKG1, PRSS1, PRXL2C, PSEN1, PSMC5, PSMD1, PSMD5, PTBP1, PTEN, PTK2B, PTPN14, PTPN2, PTPN6, PTPRJ, RAB3GAP1, RAD21, RAG1, RANBP2, RAP1B, RARA, RBFA, RBM42, REST, RFWD3, RGS4, RGS9BP, RHOG, RHOH, RILP, RIPK2, RIT2, RNASE11, RNF125, RNF31, RPL23, RPL36, RPTOR, S100A1, SAMM50, SCAF1, SCARB1, SCG2, SCIMP, SCRIB, SERPINA11, SERPINB9, SF1, SFXN5, SHARPIN, SHH, SHMT1, SIRT1, SIX1, SKIC8, SLC25A19, SLC26A3, SLC30A1, SLC6A1, SMAD4, SMURF1, SNAI2, SOCS2, SORL1, SOX3, SOX4, SOX8, SOX9, SPP1, SPRR2A, SRD5A1, STAT3, STX5, STXBP2, SUFU, SVIP, SYNJ2BP, SZT2, TBC1D10C, TBC1D17, TBK1, TERF2IP, TFEB, TGFB2, THRA, TLR4, TMEM231, TMOD3, TNFRSF8, TNKS, TNKS2, TPBG, TRAF2, TRIB2, TRIM27, TRIM32, TRPC7, TSPAN6, UBASH3B, UBXN2A, UNC5B, UPF3A, VANGL2, VEGFA, VPS28, VPS51, VWA1, WAPL, WASL, WDTC1, WIPF1, WWTR1, XBP1, YWHAG, ZBTB1, ZBTB16, ZC3H7A, ZCCHC4
Column: bt-30-1-98-supple2.xlsx-GO_BP-Unnamed_323

Genes (403): ABCD1, ABCG1, ABL1, ACP4, ACSF3, ACSL1, ACTA1, ADIPOQ, ADNP, AGFG1, AGT, AIRE, ALDOC, ALK, ALKBH5, ANGPTL3, ANKRD1, ANXA13, APOC2, APP, APPL2, AQP11, ARF1, ARHGAP1, ARHGEF17, ARID1A, ARRB2, ATG2B, ATP13A1, ATP1B3, ATP2C1, ATP6V1E1, ATP8A2, ATXN3L, AVPR2, B2M, B4GALT5, BAIAP2L1, BAP1, BBS7, BCL2L1, BCL2L12, BCL6, BMP1, BMP2, BMP7, BPIFB2, BTG2, C15orf62, C21orf91, C3, CA2, CABP1, CACNA2D1, CACNG8, CACTIN, CAD, CAMK2D, CAPN3, CARTPT, CASK, CCDC22, CCDC40, CCDC66, CD274, CD36, CD3G, CD40LG, CD47, CDK5R1, CDT1, CDY1B, CEMIP2, CHRD, CHRNA9, CLDN1, CLSTN1, CNOT6L, CNOT7, CSGALNACT1, CTR9, CUL9, CWC22, CXCL6, CXCL8, CYB5R5, DDX39B, DDX3X, DHFR, DKK1, DNAJC10, DNAJC6, DOCK10, DPP7, DRC9, DRD1, DRD4, DROSHA, DYNC1LI2, DYNLL1, E2F8, ECHS1, EDN1, EED, EFR3B, EIF2AK3, EIF2S1, EMC10, EN2, ENG, ENOPH1, ENPP1, EPHA2, EPHA4, EPHA5, EPHB2, EPO, ERBB4, ERCC6L, ERCC6L2, ETS1, EVL, F2RL1, FABP5, FABP6, FABP7, FADD, FAM9B, FBXO24, FBXO7, FCGR2A, FCN1, FGFR1, FOXB1, FOXH1, FOXO3, FSCN2, FZD4, GABRG2, GAS1, GFRAL, GH1, GH2, GHRL, GNB3, GNL3, GPATCH3, GPD1, GREM1, GRIN2A, GRM4, GRTP1, GSK3A, GSN, HCLS1, HCN3, HECW2, HEG1, HES3, HIF1A, HK1, HLA-C, HMGB1, HMGB2, HMGCR, HMOX1, HNMT, HOXA6, HOXA9, HRAS, HSPA5, HSPB7, IGF2, IL10, IL12B, IL18R1, IL23A, IL5, IMPACT, IMPDH1, INAVA, INPP5D, ISG20, ITGAM, ITIH2, ITPR3, JAK2, KANK2, KBTBD8, KCNA1, KCNC3, KCNV2, KDM2B, KIF5C, KISS1, KIT, KLF10, KLF4, KLHL12, KLK5, KLRK1, KMT2D, KRT9, KRTAP5-8, LCE3D, LCP2, LDB1, LDLR, LLGL2, LMX1A, LPAR1, LPAR4, LPCAT1, LRRC8C, LYL1, LYN, MAP3K13, MAPK8IP2, MARK2, MAS1, MBTPS1, MDM2, MECP2, MICB, MKS1, MMRN2, MRPL18, MSX1, MT1H, MYT1L, NAP1L3, NAV3, NCAPG2, NCAPH2, NCK1, NCOA6, NDFIP1, NDUFS6, NFKB1, NGF, NHERF1, NKD2, NKX6-1, NME2, NOS3, NPM1, NPPB, NTF3, NUDT15, NUMB, NUP153, NYAP1, OPRK1, OPRPN, OR10AC1, OR14A2, OR2A4, OR2J2, OR4D6, OR4K2, OR4N2, OXTR, P2RX1, PAEP, PARN, PAX2, PAXIP1, PCDH8, PCK2, PCSK5, PF4, PHKA2, PHOX2A, PI4KB, PIK3R1, PKD1, PLA2G1B, PLCG1, PLCH2, PLK1, PLN, PLTP, POLR2G, POU4F1, PPARA, PPARD, PPM1B, PPP2R1A, PPP2R5B, PPP3CA, PRKAR2A, PROZ, PRSS2, PSAPL1, PSMC6, PSMD10, PSMD2, PSMD7, PSME4, PTCH1, PTGER1, PTGR3, PTK2B, PTPN11, PTPN13, PTPN6, PTPRA, PTX3, PUM1, PYCARD, RAB26, RAB34, RAD51C, RARA, RECQL5, RGS4, RIMBP2, RIT1, RNASE8, ROCK2, RPE65, RPL5, RPP21, RSPO3, RTKN, RTKN2, S100A8, SASH1, SCN3B, SEMA4C, SEMG1, SENP6, SERPINB10, SERTAD3, SETD3, SFTPD, SHC1, SHMT2, SIPA1L3, SLC10A1, SLC11A1, SLC11A2, SLC6A4, SLURP2, SMAD5, SMARCB1, SMURF2, SOCS3, SOCS7, SOX11, SOX4, SOX9, SPRED2, SPRR2B, SRC, SRD5A2, SRPK3, STC1, STEAP1, STK16, STOM, SUPT5H, SUPT6H, SYT3, TBC1D14, TCF12, TEX15, TFEC, TGFB1, TGFB3, THNSL2, TIFA, TKTL1, TLX3, TMEM135, TMEM8B, TMF1, TMPRSS2, TNC, TNFRSF4, TPST2, TRAM2, TREML4, TRIM27, TRIM36, TRIM58, TRPV4, UNC5B, USP13, USP17L2, VCX, VDR, VPS11, VRK1, VRK3, WNT11, WNT3A, YES1, ZDHHC6, ZFP36, ZNF451, ZNF580, ZP3
Column: bt-30-1-98-supple2.xlsx-GO_BP-Unnamed_324

Paper: PMC8724844 (part 89 of 138)
